Paper: PMC11040062
Gene lists read by software from the paper's tables and supplementary files (Rummagene). Names were converted to human gene symbols, whatever the organism studied; row order is not kept.

Column: main.nxml-Table_3-Batch; main.nxml-Table_6-Batch; main.nxml-Table_7-Batch
Genes (10): ATP5PF, F10, F11, F12, F2, F3, F5, F7, F8, F9
